Paper: PMC7855974
Gene lists read by software from the paper's tables and supplementary files (Rummagene). Names were converted to human gene symbols, whatever the organism studied; row order is not kept.

Column: fmolb-07-614034.nxml--Gene_markers
Caption: 0.214, P = 6.39e−05, and CCR7 (neutrophil biomarker, r = 0.157, P = 3.47e−03) (**Table 2**)  Correlation analysis between CLEC3B and related genes and markers of immune cells via TIMERCD19CD79ACCL2CD68IL10IRF5PTGS2CD163VSIG4MS4A4ACEACAM8ITGAMCCR7HLA-DPB1HLA-DQB1HLA-DRAHLA-DPA1CD1cNRP1ITGAX
Genes (19): CD68, HLA-DQB1, CD163, MS4A4A, CCR7, PTGS2, CD19, HLA-DPA1, IL10, VSIG4, CCL2, ITGAM, CD79A, HLA-DRA, ITGAX, HLA-DPB1, CEACAM8, IRF5, NRP1
